Source: Rummagene, which extracts columns of genes from supplementary tables. Genes are given as human symbols even where the study used another organism, and not in the table's order.

Genes (38): FTCD, ITIH4, ZBTB4, PDLIM2, C3, APOA2, SIRT3, TF, APC2, HIVEP3, IGFALS, CADM4, BTBD1, CEP131, SLC23A2, PLG, A2M, MGRN1, DCD, TNFAIP2, APOB, ZMAT3, DIDO1, TARS3, SERPINF1, C4BPA, KRT10, PLEKHA4, HPX, WNT10B, MAX, CLINT1, PRELID3B, ANKRD24, SERPINA3, TCF7L2, GC, BPIFB4
Column: gb-2006-7-4-r35-S3.xls-supplementary_Table_3-Ensemb_Gene_lD
Caption: Additional data file **3**  Additional data file 3The table columns are as follows: Peptide Type, indicates whether the anchoring peptide is an NE or OE peptide; Ensembl Gene ID, reports the gene identifier for the gene the peptide occurs in; Chr, Start, and End, report the genomic nucleotide coordinates that encode for the peptide; ESTs, reports how many ESTs overlap with these genomic coordinates  Click here for file

Genes (8): HPX, APOB, PLG, C4BPA, TF, GC, CFB, PLEKHA4
Column: gb-2006-7-4-r35.nxml--HUGO_gene_ID
Caption: of 11 diagnostic peptides overlapped in some way with a known protein domain. Table **5**  Features of proteins from genes with novel coding regionsENSG00000122194ENSG00000166285ENSG00000084674ENSG00000123838ENSG00000110169ENSG00000145321ENSG00000105559ENSG00000100208ENSG00000130076ENSG00000142082ENSG00000091513

Genes (8): PLEKHA4, GC, APOB, SIRT3, TF, PLG, HPX, C4BPA
Column: gb-2006-7-4-r35.nxml--Ensembl_gene_ID

Genes (101): SLC1A5, CADM4, CLEC3B, MAX, SERPINA7, FGA, A1BG, FOXN3, BICRA, C3, HPX, MGRN1, ITIH1, SERPIND1, ZFPM1, ZBTB4, APC2, SERPING1, CLU, OSBP, APOL1, MUC16, WNT10B, MYH7B, AHSG, TF, SLC23A2, VTN, CD14, LUM, KRT2, APOH, PDZD2, APOF, PLG, AGT, DCD, RNF213, FGB, KCNIP3, IGFALS, GSN, APOA2, HIVEP3, GRB10, CACNG8, KRT1, C9, IRS2, SERPINA4, ANKRD24, FGF18, JCHAIN, AZGP1, AFM, KRT9, APOE, LRG1, KRT14, CFB, CFH, A2M, HRG, SERPINF1, ITIH4, PCNT, TCF7L2, SERPINC1, HPR, APOC3, GC, PCDH15, TARS3, FTCD, CADM2, FGG, SERPINA1, TTR, PLEKHA4, KNG1, C1QA, TNFAIP2, BTBD1, C1S, C1QC, ALB, BMP6, ITIH2, SERPINA3, SERPINF2, SOX4, CP, BTD, APOA1, LPA, C4BPA, CPN2, KRT10, APCS, PHLDB1, APOB
Column: gb-2006-7-4-r35-S1.xls-Supplementary_Table_1-HUGO_Gene_ID
Caption: additional data are available with the online version of this paper. Additional data file **1**  Additional data file 1The table gives the distribution of each type of diagnostic peptide among the 128 parent genes they occur in. The columns in the table are as follows. HUGO Gene ID, HUGO Gene Identifier; Ensembl Gene ID, the Ensembl gene identifier for the gene containing the diagnostic peptides; PT, the total number of diagnostic peptides found within the coding boundaries of this gene; PM, number of perfect-matching peptides to a protein product of this gene; IE, number of intra-exonic peptides associated with this gene; OE, number of exon overlapping peptides associated with this gene; NE, number of non-exonic peptides associated with this gene; Gene Description, a short descriptor characterizing the gene. The gene description is taken from the Ensembl genome browser's record for this gene  Click here for file

Genes (115): KRT14, C1QA, A2M, CD14, AZGP1, FGB, GRB10, C1R, SERPINA1, JCHAIN, ZBTB4, APOH, PDLIM2, SLC38A10, FTCD, IRS2, FOXN3, ANKRD24, TF, C9, INTS9, SERPINF2, APOC3, MGRN1, CEP131, SLC1A5, BMP6, BICRA, MAX, SERPINC1, DIDO1, C3, C1S, B4GALNT4, TRAPPC9, CLINT1, KRT10, CACNG8, GC, APOF, HPX, FGG, BTD, PHLDB1, APC2, HRG, C1QC, WNT10B, MYH7B, AHSG, ZFPM1, PCNT, LRG1, MUC16, APOA2, PGLYRP2, LUM, C4BPA, APOL1, CFH, SERPINF1, SERPINA7, CLEC3B, HIVEP3, VTN, SIRT3, SERPINA3, GSN, SOX4, DCD, KRT9, ITIH1, CPN2, APOE, ZMAT3, AFM, APCS, KRT2, KRT1, BPIFB4, SLC23A2, APOA1, APOB, CADM2, TTR, AGT, ITIH2, CADM4, PLG, KCNIP3, ITIH4, CLU, TCF7L2, A1BG, APOA4, PLEKHA4, CP, PRELID3B, FGA, PDZD2, LPA, TARS3, TNFAIP2, PCDH15, RPTOR, SERPINA4, OSBP, FGF18, ALB, KNG1, IGFALS, SERPING1, BTBD1, SERPIND1, TUBB4A
Column: gb-2006-7-4-r35-S1.xls-Supplementary_Table_1-Ensembl_Gene_ID

Genes (93): GC, KCNIP3, ZFPM1, CP, TNFAIP2, BICRA, HPR, SERPINA1, MGRN1, ANKRD24, FGA, MUC16, CLU, KRT10, ZBTB4, TARS3, KRT9, SERPING1, IGFALS, HIVEP3, AZGP1, C1S, FGB, KRT1, FGF18, APOC3, MAX, TF, HRG, APOL1, PDZD2, CFH, AGT, BTBD1, APOE, APC2, LPA, DCD, APCS, PLEKHA4, IRS2, SERPINC1, CFB, ALB, APOF, GSN, ITIH2, C3, SERPINF2, A2M, BTD, FTCD, ITIH4, PLG, SERPIND1, FGG, APOA2, LUM, C1QC, APOB, VTN, SERPINA3, C4BPA, ITIH1, C9, CLEC3B, HPX, APOH, OSBP, SLC1A5, SOX4, APOA1, SLC23A2, TTR, TCF7L2, KRT14, CADM4, LRG1, A1BG, SERPINF1, CPN2, KNG1, SERPINA4, C1QA, AHSG, JCHAIN, MYH7B, KRT2, AFM, SERPINA7, WNT10B, BMP6, CD14
Column: gb-2006-7-4-r35-S2.xls-Supplmentary_Table_2-HUGO_Gene_Id
Caption: Additional data file **2**  Additional data file 2The columns of the table are as follows: PT, the total number of NR peptides associated with this gene; All, the number of peptides with EST hits; PM, number of PM peptides with EST hits; IE, the number of IE peptides with EST hits; OE, the number of OE peptides with EST hits; NE, number of NE peptides with EST hits  Click here for file

Genes (102): APOA2, SERPINF2, LPA, HRG, APOC3, C1QC, AFM, ITIH1, LRG1, TUBB4A, PRELID3B, APOE, TARS3, PDLIM2, BPIFB4, ITIH4, KRT2, PDZD2, SERPIND1, MGRN1, CEP131, C3, ANKRD24, FGF18, TCF7L2, TF, SERPINA7, ALB, OSBP, TNFAIP2, CADM4, GSN, FGA, MAX, C1QA, LUM, SLC1A5, CPN2, CP, IRS2, APOB, APOA1, CFH, PLG, C1S, DIDO1, JCHAIN, GC, BMP6, ZFPM1, ITIH2, KNG1, APOA4, BTBD1, BTD, AGT, SERPINC1, SOX4, APOF, PGLYRP2, AHSG, FTCD, KRT9, IGFALS, A1BG, C4BPA, TTR, KRT10, KRT14, AZGP1, SERPINA1, CLINT1, SERPINA4, MYH7B, C1R, SERPINF1, CLU, MUC16, CLEC3B, VTN, ZBTB4, WNT10B, BICRA, A2M, SERPINA3, C9, HIVEP3, APOL1, FGG, FGB, CD14, APCS, SERPING1, PLEKHA4, SLC23A2, DCD, HPX, APC2, SIRT3, APOH, KCNIP3, KRT1
Column: gb-2006-7-4-r35-S2.xls-Supplmentary_Table_2-Ensembl_Gene_ID

Paper: PMC1557991
